Paper: PMC8486213 (part 10 of 18)
Gene lists read by software from the paper's tables and supplementary files (Rummagene). Names were converted to human gene symbols, whatever the organism studied; row order is not kept.

Column: CAS-112-4377-s001.xlsx-Supplementary_Table_8-Unnamed_75
Caption: Research [JFCR]. Clinical information of samples analyzed in this study is shown in Table **[Link]**  Supplementary Material  Click here for additional data file
Genes (219): ABL2, ACOX1, ACTN1, ACTN3, ADAM17, ADCY3, AGAP2, ALB, ALDH18A1, AMY2B, AP1S1, ARF1, ASB12, ATF3, ATP5ME, ATP5PF, ATP6V0D1, BASP1, CACNA1H, CACNG5, CACYBP, CALM2, CALR, CASP9, CBL, CBLC, CCNA2, CCR10, CCT5, CD38, CDC26, CDC42, CDK1, CDK2, CENPH, CEP164, CEP41, CETN2, CLDN6, CLDN9, COX6B1, CPEB2, CRAT, CTNNA3, CTNNB1, CTSE, CXCR2, CYCS, CYP27B1, DPYSL2, DSCAML1, DVL1, E2F4, EIF2S2, EIF4A1, EIF4H, EPCAM, EXOSC1, EZH2, F13A1, FASN, FDXR, FGD3, FGD4, FUT8, FZD3, GAD1, GNG5, GNGT1, GP1BA, GPAT2, GPR17, GPR4, GRB2, GRID1, GRIK3, GSN, GSTA4, H2AC14, H2AC25, H2AC4, H2AZ2, H4C3, H4C6, H4C8, HLA-F, HMGCS1, HSPA5, IDH1, IFI35, IGF2, IKBKB, IL13, IL2RA, IL5, IL7, ILF3, INHBC, INSIG1, IQGAP1, IRF5, ITGA10, ITGA6, ITGB1BP1, KCNS2, KIR3DL1, KLC1, LAMC3, LCLAT1, LCP2, LPAR3, LSM2, MAGED1, MAGIX, MAN1A1, MAP1B, MAP2K2, MAP2K3, MAP3K7, MAPK1, MAPK3, MAPK9, MC5R, MDK, NDUFS2, NEU1, NFIL3, NOD2, NR0B1, NUP54, OR13C4, OR4K14, OR8K5, PDE8A, PDGFRA, PELI3, PIK3CA, PIK3R2, PLA2G5, PLCB2, PLIN2, POLD4, POLR1C, POLR2D, PPP2CA, PPP2CB, PRIM1, PRKACA, PRKAG1, PRKAR1A, PRKCE, PRPF6, PRSS23, PSMB10, PSMB4, PSMD12, PSMD3, PSMD5, PSME1, PSMF1, PTEN, RAD21, RAD9A, RASGRF1, REL, RFC4, RFT1, RIPK2, RNF220, RNF4, RPL18, RPL22, RPL26L1, RPL38, RPLP2, RPN2, RPS29, RPS6KA2, RPS9, RUVBL1, S1PR1, SDC1, SDC2, SEH1L, SELENOI, SEMA4F, SLC15A1, SLC25A11, SLC26A2, SLC27A1, SLC2A1, SLC30A1, SLC9A9, SNU13, SNX9, SPN, SPTBN1, SPTBN2, SRC, TAF4, TBL1X, TCEA1, TGFB1, TIMP2, TJP3, TK1, TNFSF9, TRAF6, TRIB3, TSC1, TUBA1C, UBA52, UQCRC1, VCL, VNN1, VWF, XCL1, XPO1, ZW10

Column: CAS-112-4377-s001.xlsx-Supplementary_Table_8-Unnamed_76
Caption: Research [JFCR]. Clinical information of samples analyzed in this study is shown in Table **[Link]**  Supplementary Material  Click here for additional data file
Genes (218): ABCD1, ACAT1, ACD, ACTN2, ADCY2, ADCY4, ADM2, AP2S1, ARF3, ARFGAP1, ARHGDIG, ARID5B, ATP5F1C, ATP5ME, ATP5PF, B4GALT6, BAD, BTK, BUB1B, CACNA2D3, CACNG4, CALM3, CALML6, CAV1, CCNA1, CCND2, CD3G, CDC7, CDCA8, CDK2, CDT1, CENPI, CENPQ, CEP135, CHMP5, CNDP2, CNTN6, COL11A2, CRB3, CRK, CTSB, CXCL10, CXCL5, CYC1, CYP51A1, DDIT4, DFFB, DHX16, DMTN, DNAJA1, DPYSL3, ECI2, EIF2AK3, EIF3A, EIF4A2, ELOC, ETFDH, EXOSC9, F13B, FBN1, FGF12, FPR1, GAB2, GAD2, GALC, GNG7, GNGT2, GOT1, GP1BB, GRID2, GRIK4, GSN, GSTM1, H2AC18, H2AC6, H2BC11, H4C12, H4C2, H4C3, H4C8, HBZ, HRAS, IDH2, IFI30, IFIT2, IFNB1, IL12RB2, IL3RA, INPPL1, IRAK1, IRF3, IRF6, ITGA5, ITGAV, IVD, JAM3, KALRN, KCNS3, KIF11, KIF18A, KIR3DL2, LCAT, LPAR1, LPAR4, LRP8, M6PR, MAN2A1, MAP2K1, MAP2K4, MAP2K6, MAPK1, MAPK11, MAPK13, MAPK3, MAPRE1, MARK4, MIOX, MYL11, MYL9, NDUFS3, NECTIN1, NMUR1, NR1H4, OCLN, OR13C3, OR4L1, OR5T2, OSMR, P2RY11, PBRM1, PCSK1, PDE9A, PHKG1, PIK3CB, PIK3CG, PIK3R2, PLA2G12B, PLA2G4C, PLCB2, PLCB3, POLD1, POLE4, POLR2A, POLR2E, PPP2CB, PRIM2, PRKACB, PRKAR1B, PRKCG, PRPS2, PSMA8, PSMB5, PSMC1, PSMD13, PSMD4, PSMD6, PSMD7, PSME2, PTK2, PTPN11, RAB7A, RAD17, RAD23B, RAF1, RASGRF2, RCOR1, RELA, RFC5, RHOA, RPL18A, RPL23A, RPL39, RPLP1, RPS10, RPS2, RPS6KA3, RPS6KA5, RXFP2, SDC4, SERPINE1, SIAH1, SLC15A2, SLC22A23, SLC22A5, SLC26A2, SLC27A6, SLC2A2, SLC30A2, SOCS1, SOCS3, SOCS6, SP1, SPTBN2, SQLE, SRC, SRSF1, STAT1, TAF4B, TBL1X, TEAD1, TENT4A, TGFB3, THEM4, TJP1, TLL1, TP63, TRAF2, TSC2, TTR, UBA6, UBE2A, UQCRC2, VEGFA, XCR1, YBX1, YWHAB, ZEB1, ZNF627

Column: CAS-112-4377-s001.xlsx-Supplementary_Table_8-Unnamed_77
Caption: Research [JFCR]. Clinical information of samples analyzed in this study is shown in Table **[Link]**  Supplementary Material  Click here for additional data file
Genes (209): ACAT1, ACP1, ACTN3, ADAM10, ADCY1, ADCY3, AHCTF1, ALDH2, AMPD3, ANAPC11, ARAP1, ARHGEF1, ARHGEF6, ARL4A, ARL8A, ARSA, ARSL, ATP5PO, B4GALT5, BAD, BCR, BMP7, BSG, CACNG1, CALML5, CAMK4, CANT1, CASP5, CCL4L2, CCNB1, CCNE2, CCR1, CCR10, CD1B, CD36, CDC14B, CDC25B, CDC27, CDC7, CDKN2A, CEP57, CLDN6, COX8A, CRLS1, CROT, CSK, CUL1, CXCR4, CYCS, CYFIP1, DGAT1, DYNC2H1, EBF1, EIF3B, EIF4B, ELOB, ESPL1, F11R, FADS1, FCER1G, FCMR, FPR2, GNAQ, GNG10, GNG2, GOSR2, GOT2, GP5, GRAP2, GRIK5, GSTM4, GUSB, H2AC20, H2AC4, H4C11, H4C2, H4C5, HDGF, HLA-E, HMMR, HSP90AB1, HSPA4L, HSPA9, IFIT1, IGFBP5, IKBKG, IL10, IL11RA, IL12RB1, IL2RB, INCENP, INSL3, IRF2, IRF7, IRS1, ITGA10, ITGA2, ITGA8, ITGB5, ITPK1, JAK2, KCNG2, KCNK4, KIFC1, KLF1, KMT2A, MAGOH, MAP2K1, MAP2K2, MAP2K7, MAPK1, MAPK10, MAPK3, MAPKAPK2, MC1R, MCHR1, MGP, MRC2, MST1, NDUFV1, NFATC2, NINL, NUP133, NUP88, OR2T11, OR4K14, OR8H1, ORAI1, PCSK2, PDE11A, PDE1B, PDHB, PHOSPHO1, PI4KA, PIK3CA, PIK3CD, PLA2G12B, PML, POLD4, POLR2B, POLR2F, PPP1CC, PPP2R1A, PRKAR2A, PSMB6, PSMC2, PSMD5, PSMD8, PSME1, PTEN, PTPN6, PVR, RAD51, RBX1, RETSAT, RFC2, RIT1, RND1, RPA1, RPL19, RPL24, RPL41, RPS11, RPS27A, RPS3, RPS6KB2, RRM1, S1PR3, SHC1, SLC17A1, SLC25A19, SLC29A4, SLC30A3, SLC39A3, SLC6A6, SMC1A, SNAP25, SPHK2, SRC, SRSF2, SSRP1, STAT3, SULT1A1, TAB3, TAF5, TEAD4, TFDP1, TJP2, TLL2, TLR1, TRIB1, TUBB1, TYRP1, U2AF1, UBA52, UBE2J2, UBE2W, UQCRFS1, UQCRHL, UTS2R, VAV3, VCAN, VEGFB, VTA1, WNT10A, XRN1, YWHAZ, ZC3H12C, ZNF585A

Column: CAS-112-4377-s001.xlsx-Supplementary_Table_8-Unnamed_78
Caption: Research [JFCR]. Clinical information of samples analyzed in this study is shown in Table **[Link]**  Supplementary Material  Click here for additional data file
Genes (204): ABCD2, ACE, ACSL3, ANPEP, AP3S2, ARAP3, ARG1, ARHGEF2, ARPC2, ARSB, ARSF, ATP5MF, ATP6V1F, BAD, BCL2, BMP8B, BRCA1, BTRC, CACNA1C, CALR, CASP8, CCR1, CCR2, CD151, CDC25C, CDC45, CDK1, CDK7, CDS2, CENPN, CEP57, CHKA, CHMP3, CHMP4B, CKAP5, CKS1B, CLDN5, CNTN2, CSF1, CTNNB1, CXCL11, CYC1, CYCS, DYRK1A, ECI1, ECI2, EDEM1, EDN1, EGFR, EIF3C, EIF4E, ELOA, EPHB1, EPHX1, EXOSC4, F3, FBXW7, FETUB, FGF13, FPR3, FZD1, GNG11, GP9, GPC1, GPC3, GPD2, GPR17, GRIN1, GSTM5, H2AC18, H4C13, H4C2, H4C3, H4C5, HLA-DMA, HLA-DRB1, HUWE1, IFI30, IFIT3, IFNA17, IL12A, INS, IRF1, ISG20, ITGA1, ITGA8, ITGB8, ITPR2, JMJD1C, KCNK9, KCNV1, KIF18A, KIF22, KISS1, KLC3, KRT1, LAT, LGMN, LYN, MAGI2, MAP2K1, MAPK11, MAPK13, MAPK3, MAPK8, MBTPS2, MED11, MKNK2, MLNR, MTOR, NCAPD2, NDUFS4, NFATC1, NOX1, NPBWR1, NSL1, NUDT9, NUF2, NUP107, OR13C8, OR4L1, OR8K3, PCBP1, PCP4, PDE1A, PDE4B, PDE5A, PEDS1-UBE2V1, PIK3AP1, PIK3CB, POLR2C, POLR2G, PPFIA4, PPP1CC, PPP1R1B, PPP2CA, PPP2R1B, PRKAR2B, PRPF31, PRPF38A, PSMB7, PSMC3, PSMD9, PSME2, PTPN13, PTPRC, PVR, RAB5A, RAD52, RB1, RFC3, RNF11, RPA2, RPL21, RPL26, RPL36A, RPLP0, RPS12, RPS27A, RPS3A, RPS6KA6, RRM2, SDC2, SEC11A, SEC24C, SLC12A2, SLC25A6, SLC29A1, SLC34A1, SLC39A2, SLC39A7, SMAD7, SNAP25, SRC, SRSF3, STAT4, STAT5A, SULT2B1, SUPT4H1, TAF6, TEAD3, TEK, TGFBR2, TGM2, TIPARP, TKFC, TLE1, TLR1, TLR2, TNFAIP8, TP53, TPSAB1, TRIB3, TSPO, UBB, UBE2N, UQCRH, VEGFA, VEGFC, WNT4, XCR1, XPO7, ZFP36, ZNF584

Column: CAS-112-4377-s001.xlsx-Supplementary_Table_8-Unnamed_79
Caption: Research [JFCR]. Clinical information of samples analyzed in this study is shown in Table **[Link]**  Supplementary Material  Click here for additional data file
Genes (209): ABHD4, ACSL4, ALDOA, ARG2, ARHGEF12, ARHGEF6, B3GALT6, BCAR1, BCAR3, BMAL1, BRAF, BUB3, CACNA1C, CACNG4, CACNG5, CANX, CASP3, CBLC, CCNB2, CCND1, CCND3, CCR1, CCR3, CCT2, CD1C, CD7, CDH1, CDK1, CDK6, CLDN1, CLDN19, CNTFR, COL14A1, COX7A2L, COX7B2, COX7C, CPQ, CRKL, CROT, CXCL1, CYP1A1, CYP51A1, DAGLB, DECR1, DGCR8, DNAJB11, E2F3, EDEM1, EDN2, EGR2, EIF3D, EIF4A3, EIF4EBP1, EPHA8, EXO1, FBXO5, FFAR1, FGL2, FZD4, GAB2, GLA, GNG2, GNG8, GNGT1, GOLGA4, GPC1, GPI, GRB2, GRIN2A, GSTP1, H2AC20, H2BC13, H4C13, H4C14, H4C8, HERPUD1, HLA-DMB, HLA-DPA1, HNRNPC, IFNA1, IFNB1, IL15, IL20, IRF9, ITPR3, ITSN1, JAK1, JAML, KCNK10, KLF7, KNG1, LNPEP, LPAR1, LPAR4, MAD1L1, MAFG, MAP2K1, MAP2K2, MAPKAPK3, MB, MCM8, MET, MGAT1, MKRN1, MLST8, MTHFR, MYH7, MYL12B, NDST1, NDUFA12, NDUFB7, NDUFS5, NECTIN1, NECTIN2, NEK7, NPBWR2, NR2F6, NUP214, OPN3, OR2T4, OR8J1, PAPSS2, PARP12, PCBP2, PCYT1B, PDE2A, PDGFA, PELI2, PHKG2, PIK3C2A, PIK3R1, PLPP3, POLD1, POLR2D, POLR2H, POLR3D, PPP1CB, PPP1R9A, PPP2CA, PPP2CB, PPP2R1B, PPP2R5A, PPP2R5D, PRKACG, PRKAR1A, PRKCA, PRRX1, PSMB8, PSMC4, PSMD10, PSMD7, PSME4, PTEN, PYCARD, RAB11FIP2, RAF1, RANBP1, RASGRP2, RB1, RCC2, RELA, REV3L, RFC4, RPA3, RPL22, RPL27, RPLP0, RPS13, RPS28, RPS4X, RXRG, S1PR5, SDC4, SDHA, SDHD, SGSH, SKP1, SKP2, SLC20A1, SLC2A8, SLC44A4, SNX24, SOD1, SOS1, SRC, SRSF4, STAT5B, STS, STX1A, SUPT5H, SYCP1, TAF9, THBD, TLE2, TLR3, TPR, TRAF1, TRIM36, TTN, TXNRD1, UBA52, UBE2B, UBE2U, UXT, VWF, WNT10A, XRCC5, YWHAB, ZFYVE9

Column: CAS-112-4377-s001.xlsx-Supplementary_Table_8-Unnamed_80
Caption: Research [JFCR]. Clinical information of samples analyzed in this study is shown in Table **[Link]**  Supplementary Material  Click here for additional data file
Genes (199): ABCB11, ACAP2, ACSL5, ACTB, ACTG1, ADCY2, ALDH1A1, ANP32A, ARHGAP4, ARSL, ATP10B, ATP6V0A2, ATP6V1F, AURKB, BAX, BIRC2, BMP5, C3AR1, CAB39L, CACNG4, CALM1, CASP7, CCR2, CCR4, CD1D, CDC25A, CDC34, CDC40, CDH1, CDK5R1, CLTA, CNP, COL5A3, COLGALT1, COX5A, CTLA4, CTSE, CUL1, CXCR3, CYP2S1, DCTN1, DDX5, DGCR6, E2F2, EDN3, EIF3F, EIF4G1, EP300, EPHB3, ESR1, EZR, FASLG, FFAR3, FGA, FGF23, FGL2, FZD6, GAD1, GDA, GGA3, GHRL, GNAS, GNG2, GNGT2, GPD1L, GRIN2B, GXYLT1, H2AJ, H2AZ1, H2BC15, H4C14, H4C2, H4C8, HLA-DOB, HLA-DPB1, HSPA5, IDH2, IFNA17, IFNA2, IFNA21, IFNAR1, IKBKG, INHBE, IRAK2, IRS2, IYD, JAK2, KARS1, KCNMB3, KIF2B, KRAS, LAMA1, LCK, LIMK2, MAGED1, MAP2K2, MAP2K7, MAPK1, MAPK3, MC3R, MCHR1, ME1, MGAT2, MLEC, MRC1, MRE11, MYH6, MYLK2, NAB2, NDST4, NDUFS6, NECTIN2, NPSR1, NT5C3A, NTSR2, OR52B6, OR8U3, PBX2, PDE3A, PDGFB, PELI1, PGS1, PIK3CD, PIK3R2, PLA2G2A, PLCB2, PLEKHG2, POLR1B, POLR2E, POLR2I, POP4, PPP1CA, PPP2R1A, PPP2R5B, PRKACA, PRKCD, PRKCI, PRKN, PRNP, PSMA1, PSMB9, PSMC5, PSMD11, PSMD8, PSMF1, PTK2, RAC2, RAD51, RFC2, RFC5, RHOA, RILP, RPA1, RPL23A, RPL30, RPLP1, RPS14, RPS24, RPS27A, RPS4Y1, RPS6KB2, RPTOR, SCG3, SDHA, SEC24D, SGMS2, SHC1, SLC20A2, SLC2A10, SLC40A1, SMOX, SOS1, SPHK1, SPOP, SRSF5, STAT6, STK11, STXBP1, SULT1A1, SYNE2, TAF1, TAF10, TATDN2, TBC1D8B, TBK1, TBL1XR1, TERF1, TFAP2C, TGFBR1, TLE3, TLR4, TNFAIP6, TRIB3, TSG101, TUBG2, UBE2Q1, VDAC3, WNT5A, YES1

Column: CAS-112-4377-s001.xlsx-Supplementary_Table_8-Unnamed_81
Caption: Research [JFCR]. Clinical information of samples analyzed in this study is shown in Table **[Link]**  Supplementary Material  Click here for additional data file
Genes (200): ABCC8, ACTN1, AKR1C2, AP1G1, ARHGEF11, ARPC3, ARSF, ATOX1, ATP1B4, ATP6V0A2, BAD, BMP6, CAB39L, CACNA1F, CALM2, CASP3, CCL3L3, CCR3, CCR5, CD1E, CD8A, CDC25A, CDC25B, CDC42EP4, CDO1, CFH, CLASP1, CLTC, CNTNAP1, COL21A1, CPEB1, CTSB, CUL7, CXCL6, CXCL9, CYP26C1, DCTN5, DDT, DEK, DHCR7, DHX8, DPYS, EDNRA, EEF1AKMT1, EEIG1, EIF3G, EIF5, ENO1, ENO2, EPHB2, EPS15L1, ERBB2, ERO1A, ESR2, F3, FFAR2, FGB, FSHB, FZD7, GAB1, GNG12, GRIA1, GRIN2C, GUSB, GYS1, H2BC12, H2BC13, H2BC14, H4C5, HGF, HK1, HLA-DMA, HLA-DQA1, HLA-DRA, HRAS, HS3ST6, HSDL2, HSP90B1, IFNA4, IFNA6, IFNAR2, ITGA10, ITGA6, ITGB3, KCNH5, KHSRP, KIF4A, KIF4B, KLHL9, KPNA1, LHB, LIMK1, LPIN2, MAP2K1, MAP2K2, MAP2K7, MAPK11, MAPK14, MC2R, ME1, MED25, MGAT3, MLNR, MLST8, MMUT, MPDZ, MTX2, MYB, MYOT, NCBP1, NDUFS8, NPW, NUP205, OR3A1, OR5M3, PCF11, PDE3B, PDGFRA, PEX11G, PHACTR2, PIAS2, PIK3CA, PIK3CG, PLCB1, PLEKHO2, PLG, POLD2, POLR2B, POLR2F, POLR2J, POMC, PPP2R1B, PPP2R3B, PPP2R5C, PRKACB, PRKAG1, PRKAR2A, PRKCE, PSMA2, PSMB10, PSMC6, PSMD12, PSMD6, PSMD9, PTTG1, RAC1, RFC3, RHOA, RIPK2, ROCK2, RPA1, RPA2, RPL24, RPL27A, RPLP2, RPS15, RPS5, RPS9, SAP30, SCHIP1, SDC1, SDHA, SDHB, SEC24D, SIGIRR, SKP1, SLC14A2, SLC25A5, SLC7A5, SLC8B1, SMAD3, SMC3, SMG8, SOS1, SRSF6, STAT1, SURF1, TAF11, TAF4, TCF7, TENT5A, TERF2, TFDP1, TFDP2, THBS3, TLE4, TRAF1, TRAF3, TRAF4, TRIB3, TRIM26, TRIM37, TSC2, TTC39A, UBE2D1, UGT2B17, UQCRB, VPS25, VPS37C, YWHAB

Column: CAS-112-4377-s001.xlsx-Supplementary_Table_8-Unnamed_82
Caption: Research [JFCR]. Clinical information of samples analyzed in this study is shown in Table **[Link]**  Supplementary Material  Click here for additional data file
Genes (196): ACLY, ACSM2B, ACTN4, ADCY1, ADORA2B, AKT1, ALDOA, ARHGAP4, ARHGEF17, ASAH1, ATP6V0D1, BCL2, BLOC1S4, CACNA1S, CADM1, CALM3, CALML3, CAPN5, CCND1, CCNE1, CCR4, CCR6, CD1A, CD44, CDC25C, CDC6, CEBPG, CELSR2, CENPL, COL25A1, COL6A6, CSNK1A1L, CTSD, CTSF, CXCL10, DES, DHCR24, DNAL1, DPYD, EDNRB, EFNA4, EIF3H, EIF4G2, EIF5A, ERBB2, ESRRA, EXOSC9, FFAR1, FSHR, FUCA1, FZD8, GAA, GABRR2, GFPT2, GJA1, GLS2, GPR17, GRIA2, GRIN2D, GRK5, GYG1, GYS2, H2BC15, H3C7, H4C13, HK2, HMGCS1, HMOX1, HRAS, HRG, HSPA6, ICAM1, IDI1, IFNA21, IFNA5, IFNA7, IFT88, IKBKG, IL4R, IRS2, JAM3, KAT2B, KCNQ5, KIF2B, KPNB1, LIN9, LITAF, LMNB1, LRR1, MAD2L2, MAP2K2, MAP2K5, MAP2K6, MAP4K2, MAPK1, MAPK3, MAPKAP1, MAT1A, MC1R, MEF2D, MET, MGAT5, MMP14, MXI1, NCF2, NCOA3, NDUFV2, NECTIN1, NFE2, NUMB, OR2AT4, OR5M8, PDE4B, PDIA3, PIK3CA, PIK3CB, PIK3R4, PITX2, PLA2G4A, PLCB3, PLCG1, PLOD2, PNP, POLE, POLR2G, POLR2K, PPP2R2A, PPP2R5D, PRKACA, PRKACG, PRKAR1B, PRKCG, PRKCI, PSMA1, PSMA3, PSMC1, PSMD1, PSMD10, PSMD13, PSMF1, PTDSS1, PTEN, PUS1, RAB22A, RAF1, RELA, RFC4, RGMB, RPA2, RPA3, RPL10A, RPL26, RPL28, RPS15A, RPS2, RPS6, RPS6KA3, RPS6KA5, RSL24D1, RSU1, SASS6, SDHB, SDHC, SF3B6, SHC1, SLC35D1, SLC41A2, SLC67A1, SLC7A5, SLCO1A2, SMAD4, SOCS1, SOS2, SRC, SRSF7, ST3GAL1, STAT3, SYK, SYNE1, TAF12, TAF4B, TERT, TGFB3, TICAM2, TKFC, TLR8, TNFSF13, TP53, TRAF6, UBA3, UBA52, UQCRB, VAMP2, VCAM1, VDAC3, ZFYVE16

Column: CAS-112-4377-s001.xlsx-Supplementary_Table_8-Unnamed_83
Caption: Research [JFCR]. Clinical information of samples analyzed in this study is shown in Table **[Link]**  Supplementary Material  Click here for additional data file
Genes (189): ACHE, ACTN4, ADA, ADCY4, ADGRE1, AGT, AK3, AKT2, ALDH1A1, ALG14, ANAPC2, ANK1, ANO1, APH1B, ARFGAP1, ARHGDIA, ATP11B, BAD, BAG3, BTC, CACNA1S, CAV1, CCL4, CCNB1, CCNE2, CCR2, CCR5, CCR7, CCR9, CD151, CD274, CDK1, CMTR1, CNOT11, CNOT2, COL27A1, COX6A2, CPSF3, CSRP1, CTSH, CYB5B, CYP4F3, DHX38, DSE, DYNLL1, EFNA3, EHD1, EIF3I, ESRRB, EXOG, EXOSC4, FFAR3, FGF18, FGG, FZD9, GAST, GOSR2, GPR18, GRIA3, GRK5, GRP, H2AC19, H2BC11, H2BC14, H4C13, H4C14, HBB, HK3, HLA-DOA, HLA-DQA2, HRAS, HSPA5, ID2, IER3, IER5, IFNA6, IFNA8, IGF1, IL1B, IL4, IL7, INPP5D, ITGA2, ITGA8, ITGAV, ITGB3BP, KCNK13, KIF22, KLK7, KPNA2, KPNB1, LATS1, LPGAT1, LSR, MAP2K3, MAP3K7, MAPK1, MAPK12, MAPK13, MAPKAPK2, MAT2A, MBD2, MC2R, MDH1, MED10, MPI, MPL, MYD88, MYH7, NCF4, NCK1, NDUFV3, NELFA, NFYA, NPC2, NPTXR, NRP2, OR3A2, OR5AR1, P2RX7, PCOLCE, PDE4C, PDE6B, PIK3R1, PLCB4, PLCG2, POLR2A, POLR2H, POLR2L, PPP2R5E, PRKAA2, PRKACB, PRKAR1A, PRKCB, PRSS23, PSMA2, PSMA4, PSMC2, PSMD11, PSMD2, PTEN, RAP1A, RFC5, RHEB, RPA3, RPL27, RPL29, RPS16, RPS23, RPS27A, RPS3, RPS6KA1, RPS6KA2, RPS6KA6, RPS6KB2, RPS7, SDC4, SDHC, SDHD, SERPINA6, SLC22A16, SLC25A4, SLC38A1, SMTN, SOS1, ST3GAL2, STAT5A, SYT5, TAF13, TAF5, TCF7L2, TEC, TET2, TGFB3, THBS2, THBS3, TIAM1, TKTL1, TMPRSS6, TNFAIP6, TRIB3, TSC22D1, TYMP, UBA52, UBE2E1, UBE2K, UGP2, XPOT, ZW10

Column: CAS-112-4377-s001.xlsx-Supplementary_Table_8-Unnamed_84
Caption: Research [JFCR]. Clinical information of samples analyzed in this study is shown in Table **[Link]**  Supplementary Material  Click here for additional data file
Genes (190): ACKR1, ADCY4, ADGRE3, ALCAM, ALDH6A1, ALG11, ANK3, APOA1, ATP5MC2, ATP6V0D1, BCL2L10, BUB3, CACNA2D2, CALB2, CALU, CASP9, CCL27, CCR2, CCR6, CCR8, CD1D, CD44, CD47, CDK1, CDKN1A, CDT1, CIITA, CKS1B, CLDN15, CLN8, CNOT3, COX6A1, COXFA4L2, CPM, CTSF, CTSK, CXCL11, DOCK10, DOK2, DUSP1, ECHS1, EIF2S3, EIF3J, ESRRG, ETF1, EXOC6, F2, FFAR2, FGF17, FGR, GJC2, GNAL, GNAQ, GREM1, GRIA4, GRPR, GSK3B, GYS1, GZMB, H2BC11, H2BC9, H3C7, HCN3, HLA-DOB, HLA-DQB1, HMGB1, HRAS, IFNA7, IL2RG, IL4R, INHBE, IRAK1, ISY1, ITGA1, ITM2B, JPT1, KCNJ2, KCNMB4, KDELR3, KLKB1, KPNA3, LEPR, MAD2L1, MAG, MAOA, MAPK3, MAPK9, MC3R, MCHR1, MCM10, MECOM, MIF, MLLT1, MND1, MOSPD1, MTM1, MYH6, NCS1, NEDD4, NEK2, NFYB, NME3, NRP1, NUP133, NUP210, NUP54, OGDH, OLFM1, OPHN1, OR4F15, OR8B12, ORC6, PALS1, PDE4D, PDE7A, PDLIM5, PFN3, PIK3CD, PIK3CG, PIK3R3, PLA2G4D, PLCB3, PLD1, POLR2I, POLRMT, PPP1CC, PRKAB2, PRKAR1B, PRKCA, PRKCG, PSMA3, PSMA5, PSMC3, PSMD12, PSMD3, PSMD6, PSME1, PSMF1, RAC2, RAF1, RALB, RAPGEF1, RBP5, RPA1, RPA4, RPL30, RPL31, RPS17, RPS27A, RPS3A, RPS6, RPS6KA2, RPS6KA3, RPS8, RRM2, SDC1, SERPINH1, SHC2, SHMT2, SLC11A2, SLC13A2, SLC27A1, SLC29A2, SLC4A9, SRM, SSR3, ST3GAL3, STAT5B, STBD1, SULT1B1, TAF6, TAX1BP3, TBP, TEAD2, TFDP2, TGFBR2, THNSL2, TMEM100, TNF, TRIO, TRPV1, TSC2, TYROBP, UBA52, UBE2E2, UBE2I, UMPS, UNG, UPF3B, XPO1

Column: CAS-112-4377-s001.xlsx-Supplementary_Table_8-Unnamed_85
Caption: Research [JFCR]. Clinical information of samples analyzed in this study is shown in Table **[Link]**  Supplementary Material  Click here for additional data file
Genes (182): ABCA1, ACE, ACTN1, AIFM1, AKT1S1, ANAPC4, AP1S2, ARHGEF9, ASL, ATP2B2, ATP5F1A, AURKB, BCKDHA, BIRC2, CA2, CACNG5, CBLB, CCAR1, CCL25, CCL7, CCR7, CD2, CD207, CD40, CD99, CDC20, CDC45, CDH24, CEBPB, CENPO, CHRNG, CLDN10, CNOT4, CNP, CNTN1, COP1, CPSF2, CSF1, CTSL, DCPS, DHFR, EFNB1, EIF2S2, ENTPD4, F2, F2R, FABP4, FBXO27, FGF23, FKBP14, GAA, GABARAPL1, GALNTL6, GCDH, GJD2, GLS, GPER1, GPR132, GRB2, GRIA2, GRIK1, GRK5, GTF3C5, GYS2, H2BC11, H2BC12, HBEGF, HCN2, HELZ2, HK3, IER3, IFNA10, IFNA7, IFNA8, IL5, IMMT, INHBA, INHBB, ITGB1, KCNJ3, KLK3, KPNA4, LBR, LPAR6, LTB4R, MAOB, MAP2K1, MC4R, MCF2, MLLT3, MLST8, MSRB2, NAMPT, NANP, NEU1, NPAS2, NPB, NR1I2, NUP37, OR10G8, OR4F6, ORC3, PDE7A, PDGFC, PFN1, PHLDA2, PIK3R1, PIK3R2, PIK3R3, PLA2G5, PLAUR, PLD2, PLOD3, POLR2D, POLR2J, POU2F1, PPP1CA, PRIM1, PRKACA, PRKACG, PRKAR2A, PRKCA, PRKCD, PRKDC, PRPS1, PSMA4, PSMA6, PSMC4, PSMD13, PSMD4, PSMD6, PSME1, PSME2, PTCH2, RALA, RAP1B, RAPGEFL1, RCE1, RDH11, RPA2, RPL27A, RPL32, RPS18, RPS21, RPS4X, RPS6KA3, RPS6KA4, RPS6KB1, RPS6KB2, RPS9, SELL, SLC16A3, SLC25A37, SLC6A19, SLC7A7, SLC9A1, SLC9A7, SMC1A, STAM, STAM2, STRADA, SYK, TAF9, TCEA1, THBS1, THBS2, TMEM50A, TPM3, TSC22D1, TXNRD1, UBA2, UBA52, UBE2D2, UBE2N, UCK2, UQCRH, VEGFD, VLDLR, WASL, WNT1, XAB2, ZNF25

Column: CAS-112-4377-s001.xlsx-Supplementary_Table_8-Unnamed_86
Caption: Research [JFCR]. Clinical information of samples analyzed in this study is shown in Table **[Link]**  Supplementary Material  Click here for additional data file
Genes (184): A2M, ABCA1, ABCC8, ACO2, ACTN2, ADAMTS1, AMACR, ANXA1, AP1M1, APP, ARHGAP35, ASB13, ASB17, ASCL1, ASNS, ATF4, ATP11A, ATP2B3, BIRC3, C3, CACNA1A, CACNG4, CALM1, CAV1, CBL, CCNB3, CCNE1, CCR8, CDC20, CDC27, CENPU, CLDN22, CNOT2, COL23A1, COL5A3, CTBP1, CTSV, CUL1, CXCL1, DCN, DCP1A, EFNA5, ELOC, EP300, F2RL1, F7, FASLG, FOXO1, G6PD, GADD45G, GC, GCH1, GINS4, GLUL, GNAS, GPD2, GRB2, GRIA1, GRIK2, GRINA, GXYLT2, H1-6, H2BC9, H3C7, H4C5, HAS1, HDAC1, HUS1, ICAM2, IFNA10, IFNA13, IFNA8, IL11, IL5RA, IL6, INHBC, ITCH, KCNJ4, KL, KNTC1, KPNA5, KPNB1, LIMK2, LTB, MAD2L1, MAP2K1, MAP2K2, MAP3K11, MAP3K7, MAPK1, MAPK10, MAPK13, MAPK3, MAPKAPK3, MAT1A, MC5R, MDH2, MDM2, MED19, METTL3, MFN1, MLST8, MMRN1, MOV10, MPL, MUC2, NCOA1, NELFE, NEU2, NR4A2, NRF1, NT5C, NTRK1, NUP88, OR10G9, OR1C1, OR4D2, P2RY2, PDE8A, PIK3CA, PIK3CG, PIK3R3, PKLR, PLAU, PLCB4, POLA2, POLR1E, POLR2A, POLR2C, POLR2K, POLR3GL, PPP1CB, PRIM2, PRKACB, PRKAR2B, PRKCH, PRKN, PSMA5, PSMA7, PSMC5, PSMD5, PSME1, PSME2, PTEN, PXN, RAB5C, RGS16, RPA3, RPL28, RPL34, RPS10, RPS19, RPS27A, RPS4Y1, RPS6KA5, RPS7, RRN3, RYR3, SELP, SGSH, SH3GL2, SLC10A6, SLC30A1, SLC6A5, SLC7A3, SLC7A6, SNRPG, TAF10, TAF1C, TBL1XR1, TFPI2, TMBIM6, TNC, TPD52L1, TSC1, TSPAN4, UQCRFS1, UTS2B, VAV1, WIPI1, WNT3A, YWHAB, ZNF292, ZNF485

Column: CAS-112-4377-s001.xlsx-Supplementary_Table_8-Unnamed_87
Caption: Research [JFCR]. Clinical information of samples analyzed in this study is shown in Table **[Link]**  Supplementary Material  Click here for additional data file
Genes (180): ABCA1, ABCA4, ABCB6, ACOX2, ADAMTS3, AK1, ALDH3A1, ANAPC1, ANAPC4, AP1M2, ARHGAP10, ARHGAP35, ASS1, ATP2B4, ATP5F1B, BAD, BID, BIRC5, BRF2, BTRC, CACNB2, CASP8, CAV2, CBX8, CD24, CD36, CD40LG, CD9, CDC26, CDC42, CDCA3, CDK1, CKAP5, COL11A1, CSF3R, CXCL2, CXCL9, CXCR3, DNAL4, DOCK9, DTX3L, EFNB3, ELOB, ESAM, F2RL2, F9, FADD, GALR1, GBP7, GEMIN4, GLP2R, GMCL1, GNAI1, GNAI3, GPR18, GRIK3, GRP, GSK3B, GUCY1B1, H2BC11, H2BC17, H4C7, HAS2, HCRT, HDAC11, HRAS, HSD11B2, HSP90AB1, HSPB2, HYCC2, ICAM3, IFNA10, IFNA14, IFNLR1, IGFBP1, IKBKG, IL17RB, IL6, ITGA2B, ITK, KCNAB1, KCNJ5, KIF20B, KIFAP3, KLC4, LEP, LIMK1, MAP2K1, MAP2K2, MAPK11, MAPK3, MAPK7, MAPKAP1, MAT2A, MCM8, MEF2A, MLST8, MMP2, MMP3, MTNR1A, MUC4, MYC, MYL11, NCOA4, NHERF1, NOD1, NRAS, NUP107, NUP133, NUP35, OCRL, OR10S1, OR4C15, OR7D4, OXCT1, PAICS, PDE1B, PEX11A, PIK3CG, PIK3R1, PIK3R2, PIKFYVE, PLPP1, POLR2B, POLR2L, PPP2R5B, PRKACA, PRKACB, PRKACG, PRKCA, PSMA6, PSMA7, PSMB1, PSMC6, PSMD7, PSME2, RHOB, RPL10L, RPL29, RPL35A, RPS11, RPS20, RPS27A, RPS5, RPS6KA1, S100A12, SAR1B, SHC1, SKP1, SLC16A7, SLC25A3, SLC35B2, SLC43A1, SLC9A8, SMC1A, SNAP23, SNRNP70, SNRPE, SOS1, SPTAN1, STAB1, STC2, TAF11, TAF1B, TBK1, TEC, THBS1, TIPARP, TK1, TRIB3, TSC2, UBA52, UBE2D3, UBE3A, UNC5B, UQCRC2, VCAN, VPS37B, WIF1, ZSCAN25

Column: CAS-112-4377-s001.xlsx-Supplementary_Table_8-Unnamed_88
Caption: Research [JFCR]. Clinical information of samples analyzed in this study is shown in Table **[Link]**  Supplementary Material  Click here for additional data file
Genes (178): ABCA3, ABL1, ACTG1, ADAMTS2, ADCY6, AKAP12, APH1B, ARFGAP1, ARHGAP28, ASB3, ASF1B, ATP5F1C, ATP6V1D, B2M, B3GNT4, BAD, BIRC2, BTLA, CACNB3, CALM1, CAV1, CCNA2, CCNE1, CD200R1, CD36, CD68, CDC20, CDC42BPA, CDH8, CENPI, CENPN, CES1, CFI, CIITA, CISH, CLDN8, CSK, CXCL3, DAPP1, ELOA, F10, FES, FFAR2, FGF18, FGF19, FGFR2, FPR1, G0S2, GNAI2, GNG13, GNG8, GRB2, GRIK4, GRPR, GTF2H1, H2BC21, H2BW1, H3-4, H4C15, HABP4, HAS3, HCRTR1, HDAC3, HLA-DRB1, HSP90AA1, HTRA1, IFNA13, IFNA16, IL2RA, INHBA, ITCH, ITGB3, KCNH6, KCNJ6, KIF3B, KRT13, KYNU, LAT, LEPR, LTB4R, MAPK3, MEF2C, MEP1A, MGST1, MLN, MTAP, MTNR1A, MUC5AC, NFKB2, NRG2, NT5C1A, NT5E, NUP85, OPN1MW, OPN5, OR1A2, OR6T1, OR7G1, OSBP, PARN, PIK3CA, PIK3CB, PIK3R2, PLAUR, PLCG1, PLD6, POLG2, POLR2C, PPIA, PRICKLE2, PRKACB, PRKACG, PRKAR1A, PRKCD, PSMA7, PSMB2, PSMD1, PSMD8, PTBP1, PTEN, PTH1R, PTPRF, RAB1A, RAC1, RAC3, REL, RIPK1, RPL31, RPL37, RPL7, RPS12, RPS21, RPS6, RPS6KA4, S100B, SCN1B, SDHD, SGCA, SH3GLB2, SHC1, SKP1, SKP2, SLC16A3, SLC22A5, SLC22A6, SLC25A31, SLC35B2, SLC4A4, SLC6A18, SLC6A8, SLC7A8, SMAD2, SMG9, SNRPA, SNRPF, SOD1, SORT1, SOS1, SPCS3, SPTBN1, TAF12, TAF1A, TNFRSF9, TOP1, TPST1, TRA2B, TRAF6, TTR, TUBB6, TXNIP, UBA52, UQCRC1, VDAC2, VHL, WNT7A, YWHAB, YWHAQ, ZNF510

Column: CAS-112-4377-s001.xlsx-Supplementary_Table_8-Unnamed_89
Caption: Research [JFCR]. Clinical information of samples analyzed in this study is shown in Table **[Link]**  Supplementary Material  Click here for additional data file
Genes (174): ANAPC5, ANXA1, APC, ARHGAP24, ATP1A3, BDKRB2, CALM2, CASP9, CAV3, CAVIN3, CCL4L1, CCNA1, CCNC, CCNH, CD2, CD63, CDC23, CDK13, CHPF, CLDN2, COX5A, CTSO, CXCL9, EBP, EFNB2, ELOVL6, EP300, ERCC3, EXOC1, EXOSC3, F11R, FAU, FGF10, FGF2, FOXO4, FRK, GHSR, GLA, GNAI3, GNG2, GP1BA, GP2, GPR132, GPRC6A, GRB2, GRIK5, GUCY1A1, H2AX, H2BC1, H2BC17, H2BC21, H3C1, H4C9, HCLS1, HCRTR2, HDAC10, HELZ2, HEXA, HLA-DRA, HLA-DRB1, HSP90AB1, IFNA1, IFNA16, IFNA17, IFNG, IL6ST, IQGAP1, ITPR2, KCNJ9, KCNK16, KDM1A, KIF23, KITLG, MAP2K1, MAP2K7, MAP3K8, MAPK7, MAPKAP1, MGST2, MTNR1B, MTR, MUC6, MYL12B, NCOR1, NDUFA13, NDUFB3, NLRP3, NMB, NUP214, NUP43, ODC1, OR1M1, OR4D2, OR4D5, OR4N4, PARD6A, PCCA, PDHB, PDS5B, PGM2, PIK3CA, PIK3R1, PLA2G1B, PLA2G3, PLCG2, PLPP2, POLA2, POLR2B, POLR2D, POLR3B, PORCN, PRKACG, PRKAR1A, PRKAR1B, PRKCE, PROK2, PSMA1, PSMB1, PSMB3, PSMD2, PSMD9, PTBP2, PTEN, RAC1, RAN, RASGRP1, RCC2, RELA, RFC4, RIPK2, RPL32, RPL37A, RPL6, RPS13, RPS23, RPS7, SAA1, SCD, SDHB, SEC13, SGK1, SHMT2, SKA2, SKP2, SLC22A8, SLC23A1, SLC25A28, SLC35A3, SLC7A7, SNRPA1, SNRPD2, SNW1, SOS1, SRC, SUGP1, TAF13, TAP1, TFRC, TIAM1, TK2, TRIB3, TUBB, TYK2, U2AF1, UBE2D3, UBE2Q1, UCP1, VDAC2, VPS37C, WIF1, WNT7B, XPA, YWHAQ, ZFP36L1

Column: CAS-112-4377-s001.xlsx-Supplementary_Table_8-Unnamed_90
Caption: Research [JFCR]. Clinical information of samples analyzed in this study is shown in Table **[Link]**  Supplementary Material  Click here for additional data file
Genes (178): AAAS, ACADM, ACTG2, ADAM17, ANAPC10, ANAPC7, ANXA1, APOA1, APRT, ARHGEF12, ATP5F1D, ATP6V1B1, ATXN1, C5AR2, CAB39, CALM1, CALM3, CASP9, CCN5, CCND3, CD207, CD47, CDK1, CERS3, CHEK2, CHMP6, CHST9, CLDN6, COL5A3, COX7A1, CTSS, DBF4, DHRS2, EPB41L2, EXOC2, EXOSC1, FGFR1, FOXO3, GLB1, GNAI3, GNAL, GNAS, GRIN1, GRIN2A, GYS1, H2AC14, H2BC21, H3C4, HEPH, HEXB, HLA-DRA, HRH1, HTR1A, HYAL2, IFNA14, IFNA2, IFNA21, IGF1R, IL2, ITGA1, ITK, ITPR1, ITPR3, KCNAB2, KCNJ10, KIDINS220, KIF1B, LEP, LPAR3, LSM2, LTC4S, MAML2, MAP3K2, MAPK1, MAPK3, MED30, MGST3, MT2A, MUC7, NAP1L2, NCOA6, NDUFB1, NELFA, NMBR, NOD2, NUDT12, NUP43, OAT, OBSCN, OR1I1, OR56B1, OR6Q1, OR7D4, PA2G4, PACS1, PCCB, PDGFB, PIK3CB, PIK3CD, PIK3R2, PIP4K2A, PLAT, PLCB2, PLCZ1, PNO1, PNPLA8, POLR1C, POLR2E, POLR3A, POLR3E, POMC, PRKAG3, PRKAR1B, PRKAR2A, PRKCE, PRKCG, PSMA1, PSMA2, PSMB2, PSMB4, PSMD10, PSMD3, PSME2, PSMF1, PTGES, PTK2B, RAET1E, RAF1, RANBP1, RASA2, RCL1, RCOR1, RHOA, RPL34, RPL38, RPS14, RPS24, RPS6KA5, RPS6KB2, RPS8, SDC1, SDHC, SEC11C, SEC24C, SELL, SFMBT1, SH3GL2, SLC1A4, SLC44A1, SLC7A6, SLCO4C1, SNRPB, SNRPD3, SNTB1, SRC, SRSF1, STK11, SUFU, SUN2, TBP, TDO2, TESK1, TFDP1, TFPI2, TIMELESS, TMEM176B, TNFRSF19, TNIP1, TRIB3, UBE2N, UCP2, UPP1, USP14, WDR1, WNT8A, XPC, XRN2, YES1

Column: CAS-112-4377-s001.xlsx-Supplementary_Table_8-Unnamed_91
Caption: Research [JFCR]. Clinical information of samples analyzed in this study is shown in Table **[Link]**  Supplementary Material  Click here for additional data file
Genes (171): ABCA1, ABCB10, ABLIM2, ABLIM3, ACOX1, ACTB, ADORA2B, AGTR1, AHCTF1, AKAP12, AKT1S1, AP2M1, AQP3, ARPC1A, ATP5F1E, AVP, BCR, BRAF, CALM2, CAMK4, CCR8, CD40LG, CD48, CD74, CDC23, CDK6, CLDN19, CLDN5, COL4A2, COX7A2L, COX7B, COX8A, CR1, CTNNA2, CTSF, CUL1, CXADR, CXCR4, DES, DOCK9, DOLK, EIF3A, ELL, ENTPD6, ERCC8, FASN, FOSB, FPR1, FRAT2, FURIN, GADD45A, GINS1, GNB1, GNG8, GRIN2A, GRIN2B, GSTT2, H2AC6, H3C1, H3C3, HCRT, HELLS, HK1, HRAS, HTR1B, HTR2A, IFNA4, IFNAR1, IFNGR1, INCENP, ITGA2, ITPR2, ITSN1, KCNJ12, KCNK17, KIR2DL5A, KLF14, KNG1, LARGE1, LCP2, LEP, MAPK1, MAPK3, MAPK8IP2, MAPKAPK2, MC4R, MED14, MX1, MYD88, MYDGF, MYL9, NAMPT, NDST2, NDUFB2, NPY, NUP133, OAZ1, OR10H4, OR2A1, OR7G1, OR9I1, P2RY10, PCBP1, PCYT1A, PDE6H, PDGFRA, PERP, PIAS4, PIK3CD, PIK3R3, POLR2F, PRKACA, PRKAR2A, PRKAR2B, PRKG1, PSMA2, PSMA3, PSMB3, PSMB5, PSMD11, PSMD4, PTCH1, RAC1, RAF1, RANBP2, RBSN, RBX1, RCHY1, RNF138, RPL26L1, RPL35A, RPL39, RPS14, RPS15, RPS25, RPS27A, RPS9, RPTOR, SART1, SERPINA1, SERPING1, SLBP, SLC24A1, SLC27A1, SLC44A5, SNRPB2, SNX2, SPARCL1, STIL, STX12, SULT1A4, SULT2B1, SYDE2, TACR1, TCEA1, TK2, TKTL1, TLN1, TOP1, TRAFD1, TSC1, TSC2, TUBA3E, UCP3, VAV1, VTA1, WNT8B, WRAP73, YWHAB, ZFHX3, ZIM2

Column: CAS-112-4377-s001.xlsx-Supplementary_Table_8-Unnamed_92
Caption: Research [JFCR]. Clinical information of samples analyzed in this study is shown in Table **[Link]**  Supplementary Material  Click here for additional data file
Genes (165): ABCA6, ABL1, ACTR3, ADRM1, AKAP5, APP, ARHGAP19, ATF1, ATP1A1, ATP2B1, ATP5PB, AURKA, AVPR2, B2M, BAD, BATF2, BCAR1, BHLHE40, BLK, CARD11, CASP9, CCL5, CD14, CD58, CD63, CHST1, CLDN1, CNR1, CRABP2, CREB1, CYBA, DNAJC3, ELOC, ENO3, ENTPD5, EP300, EPOR, ESRRA, FGF23, FN1, FOSL2, FPR2, GABRD, GALNT9, GNB2, GNRH1, GP1BA, GRIN2B, GRM5, H2AC4, H3C4, H3C6, HCRTR1, HK2, HNRNPA1, HTR1D, HTR2B, IFNA16, IFNA5, IFNAR2, IL1R2, IMPDH2, INPP5K, ITGA2B, KCNH7, KCNJ15, KCNK15, LAMC3, MANBA, MAP2K4, MAP3K7, MAPK3, MAPK8, MAPKAP1, MED21, MED31, MEST, MGAT1, MTR, MX2, MYH7, NBN, NCF1, NCOA6, NDUFA10, NELFE, NOCT, NPM1, NPY1R, NUMB, OAZ2, OPN3, OR1M1, OR5I1, OR9Q1, PAOX, PHAX, PIK3R3, PLA2G1B, PLAG1, PLAT, PLG, PLXNB2, POLR2A, POLR2G, POT1, PPP1R3C, PRKAR2B, PRKCA, PRKCG, PSMA3, PSMA4, PSMB4, PSMB6, PSMD12, PSMD5, PSMD6, RAC1, RANGAP1, RAP2B, RASA1, RASGRF1, RASSF5, RHOA, RMDN3, RNF41, RO60, RPL37, RPL41, RPS10, RPS15A, RPS26, RPS6KB2, SEC24D, SEC31A, SEH1L, SHROOM1, SIT1, SLC38A5, SLC7A1, SLC9A4, SNRPD1, SOS1, SPEG, SRC, SRGAP1, SRSF1, SYF2, TF, TFB2M, TGFA, TIMM17A, TLR3, TSC2, TTK, UBE2J1, UBE2S, UBE2W, UQCRB, VAV3, WNT2, WT1, YES1, ZBTB16, ZKSCAN5
